Gene lists read by software from the paper's tables and supplementary files (Rummagene). Names were converted to human gene symbols, whatever the organism studied; row order is not kept.

Genes (10): EGFR MMP9 PPARG PTGS2 AKT1 VEGFA CASP3 TP53 MAPK3 JUN
Column: ECAM2022-2996865.nxml--Core_genes
Caption: active compounds. According to the results of molecular docking, all LibDock scores over “80” (**Table 2**)  Results of molecular dockingPPARGMMP9JUNTP53PTGS2EGFRMAPK3CASP3AKT1VEGFA

Paper: PMC9135531
